Paper: PMC8440529
Source: Rummagene, which extracts columns of genes from supplementary tables. Genes are given as human symbols even where the study used another organism, and not in the table's order.

Column: 41467_2021_25787_MOESM10_ESM.xlsx-Fig_1a-Gene
Genes (16): SETBP1, RELN, LRP1B, PCLO, FAT1, ROS1, CPS1, FAT4, EGFR, RB1, ZNF521, POLQ, TP53, PTPRD, KMT2D, CREBBP

Column: 41467_2021_25787_MOESM10_ESM.xlsx-Fig_S4-Gene
Genes (377): NDRG1, ARHGEF10, STRN, SETBP1, ASXL1, MYC, SETD1B, BRD3, CUX1, PTK6, RHOA, FLT4, SETDB1, HOXD11, TET2, HOXD13, PDGFRB, IL7R, EPS15, PRDM16, BCL9, PTPN13, CLTCL1, EIF4A2, TRIM27, SMARCA4, ZNF429, TCF3, GPC5, PIK3CA, MB21D2, EGFR, SIRPA, CBL, CTNNA2, P2RY8, TSHR, CYP2C8, B2M, MLLT1, TNC, RPN1, TLX1, MYCN, CARS1, ZNF479, QKI, TSC2, KAT6B, CREB3L1, STAT3, KIAA1549, LATS2, TRRAP, CBLB, KRAS, MTOR, RGS7, CEBPA, CSF1R, ERBB4, BUB1B, FBXW7, APC, EP300, MYO5A, ELK4, NTRK1, CEP89, FAM135B, KDM5C, MLLT6, SPOP, NUTM2B, TRIM33, STAG1, MAP3K1, PDE4DIP, CLTC, KIF5B, COL2A1, PABPC1, FGFR1, ERBB3, RUNX1, RGPD3, CBFA2T3, ETNK1, PREX2, DDB2, POU2AF1, WRN, BLM, XPO1, NBEA, BCLAF1, EPHA3, KDR, ARAF, FGFR4, MAPK1, CRTC1, SALL4, FAM47C, ZNF521, PAX5, EXT1, NF1, MLF1, CUL3, FLNA, ERCC2, ALK, FOXP1, ERCC4, FLT3, LRP1B, CPEB3, MECOM, CASP9, HLF, GRIN2A, FGFR2, KMT2C, HRAS, CRLF2, TPR, HSP90AB1, CHD4, KMT2A, IRF4, ATP1A1, GNAS, CTNND2, KTN1, NCOR1, PTCH1, ARHGAP5, MUC4, CEP43, NUP98, NRAS, PRDM2, ABL2, FANCG, CRNKL1, WNK2, RET, EZR, PTPRC, ZMYM3, IKBKB, HOXC13, TCL1A, ACSL6, CDC73, CAMTA1, KLK2, DNMT3A, FOXO3, ECT2L, DEK, NOTCH2, CARD11, MYCL, TERT, AXIN1, BCL6, RSPO3, SFPQ, ATR, STK11, GLI1, PTPRT, SUZ12, MET, PPM1D, FOXO4, CIITA, CSF3R, TRIM24, LRIG3, SMC1A, CNBD1, PTPRD, ARID1B, NAB2, AKAP9, NFKB2, FANCC, MUC16, JAK2, SDHC, PTEN, BRCA2, PWWP2A, TRIP11, CD79B, BCL9L, COL1A1, PLAG1, DCC, TP63, RNF213, AR, EPHA7, NFATC2, VHL, VTI1A, DDR2, POLQ, FLI1, KMT2D, AMER1, PAX7, RAD21, CNTNAP2, RALGDS, DROSHA, PTPRK, CNTRL, WIF1, TAL1, FAT1, ATP2B3, TSC1, RABEP1, BCL3, RAD51B, BCR, LEF1, RB1, LIFR, PPARG, VAV1, CXCR4, RECQL4, MYH9, ERC1, CDKN1B, PIK3CB, BCL11A, FAM131B, POLD1, NCOA4, CDH11, ANK1, RNF43, PER1, MEN1, IDH1, NTRK3, MLLT3, SEPTIN9, FOXL2, TBX3, RAP1GDS1, THRAP3, ARHGEF12, NOTCH1, BCOR, NT5C2, WAS, KCNJ5, FLCN, ZFHX3, CTCF, BCORL1, ELF4, KEAP1, MYH11, PRRX1, RBM10, STAT6, GOPC, BAP1, H3C2, FAT4, ERCC3, CD28, POLG, PTPRB, AFF3, ZCCHC8, DDX3X, FH, ELL, GATA2, MNX1, FANCA, CYSLTR2, HIF1A, JUN, RPL5, RANBP2, SOCS1, CDH10, ERBB2, ARID2, N4BP2, A1CF, MITF, ZNRF3, BAZ1A, COL3A1, UBR5, TP53, RBM15, ABL1, NACA, DNM2, BCL11B, CDKN2A, PIK3R1, ITGAV, ZRSR2, HNF1A, BIRC6, MAML2, PDGFRA, STAG2, CD209, KLF6, BRCA1, DCTN1, TNFAIP3, RSPO2, NCOR2, MACC1, ROBO2, TBL1XR1, TRAF7, NRG1, USP6, LCP1, CACNA1D, ATM, DDX5, SRGAP3, MSH2, TOP1, SMAD3, ASXL2, CHD2, SF3B1, ITK, POLE, GRM3, FCRL4, ARID1A, RAF1, FAT3, BCL2L12, SPECC1, PRDM1, CTNNB1, EZH2, CREBBP, NIN, ERCC5, SSX1, CSMD3, MED12, DCAF12L2, HSP90AA1, KIT, BCL2, ZEB1, FANCE, ROS1, ATRX, FGFR3, FES, ETV6, NFE2L2, NBN, RARA

Column: 41467_2021_25787_MOESM10_ESM.xlsx-Fig_S4-label
Genes (17): SETDB1, FOXO4, PDGFRA, ELK4, ABL2, MUC16, CAMTA1, BUB1B, BCL11A, RGS7, LRP1B, TP53, VTI1A, TPR, SUZ12, CSMD3, RB1
